Source: Rummagene, which extracts columns of genes from supplementary tables. Genes are given as human symbols even where the study used another organism, and not in the table's order.

Genes (9): AURKB CCNA2 CDC45 E2F1 GAPDH PCNA PLK1 RAD51 RRM2
Column: NIHMS1684820-supplement-Supplementary_Table_1.xlsx-qPCR_primer-Primers_for_qPCR
Caption: Addgene. shCDK4 (TRCN0000018364 and TRCN0000010520), shCDK6 (TRCN0000010081: and TRCN0000000488) and shCDC37 (TRCN0000116633 and TRCN0000116632) (**Supplementary Table 1**)

Genes (1537): AARS1 ABCC6 ABCE1 ABCF1 ABCF2 ABHD14B ACAA2 ACACA ACADM ACADVL ACAP2 ACAT1 ACAT2 ACBD5 ACLY ACP1 ACSL3 ACSM2A ACTB ACTC1 ACTL6A ACTR1A ADAR ADSL AFG2B AFG3L2 AGAP3 AGK AGL AGPAT5 AGRN AHCY AHCYL1 AHNAK AHSA1 AHSG AIFM1 AIMP1 AIMP2 AIP AK2 AKAP1 AKAP13 ALB ALDH16A1 ALDH18A1 ALDH1L2 ALDH6A1 ALDOA ALDOC ALYREF AMOTL2 AMY1A ANAPC1 ANKRD17 ANKRD30B ANKRD36B ANLN ANXA1 ANXA2 AOX1 AP2A1 AP2A2 AP2B1 AP3D1 APC APEX1 APOBEC3G ARCN1 ARG1 ARGLU1 ARHGDIA ARHGEF1 ARHGEF18 ARHGEF2 ARHGEF6 ARHGEF7 ARID1A ARID1B ARID2 ARID4B ARL6IP4 ASCC1 ASL ASPH ASS1 ATAD3A ATAD3B ATIC ATP11C ATP1A1 ATP2A2 ATP5F1A ATP5F1B ATP5F1C ATP5F1D ATP5MF-PTCD1 ATP5MG ATP5PB ATP5PD ATP5PF ATP5PO ATXN2 ATXN2L AUTS2 B2M BAG2 BAG4 BAG6 BANF1 BARD1 BAZ2A BBX BCAR1 BCAR3 BCL11A BCLAF1 BCR BNIP3L BOD1L1 BOLA2 BOP1 BRCA1 BSG BUB3 BYSL BZW2 C12orf43 C19orf25 C1QBP C1orf35 C4A C8orf33 CACNA1E CACTIN CACYBP CAD CALD1 CALM2 CALR CALU CAMK2D CAND1 CANX CAP1 CAPNS1 CAPRIN1 CAPZA1 CAPZA2 CAPZB CARM1 CARS1 CASP14 CASP3 CAT CBX3 CBX4 CC2D2B CCAR1 CCAR2 CCDC12 CCDC47 CCDC51 CCDC6 CCM2 CCNK CCNT1 CCP110 CCT2 CCT3 CCT4 CCT5 CCT6A CCT7 CCT8 CD2AP CD38 CD44 CD70 CDAN1 CDC37 CDC5L CDK1 CDK12 CDK13 CDK2 CDK4 CDK5 CDK6 CDKN2AIP CDKN2D CEP170 CEP97 CFAP47 CFL1 CGN CHCHD2 CHCHD3 CHD3 CHD4 CHD5 CHERP CHLSN CHML CHMP5 CHORDC1 CHP1 CIZ1 CKAP2 CKAP4 CKAP5 CKMT1A CLASP1 CLINT1 CLNS1A CLP1 CLPB CLPX CLTA CLTC CLUH CMPK1 CNBP CNDP2 CNN1 CNN2 CNOT1 CNOT12 CNOT2 CNP COA7 COL19A1 COL1A2 COL2A1 COL3A1 COL4A5 COPA COPB1 COPB2 COPG1 COPS2 COPS4 CORO1A COX4I1 COX7A2 CPNE1 CPNE3 CPQ CPSF1 CPSF2 CPSF3 CPSF4 CPSF6 CPSF7 CPT1A CPVL CRBN CREBBP CRIP1 CRMP1 CRTC2 CRYBG1 CSDE1 CSK CSMD3 CSN1S1 CSN2 CSN3 CSNK2A1 CSTF2 CSTF2T CSTF3 CTH CTNND1 CTPS1 CTSD CUL2 CUL4B CUL5 CWC15 CYC1 DAP3 DARS1 DARS2 DAXX DAZAP1 DBT DCD DCP1A DCTN1 DCTN2 DCTPP1 DDB1 DDX1 DDX10 DDX17 DDX18 DDX20 DDX21 DDX23 DDX24 DDX28 DDX39A DDX3X DDX4 DDX41 DDX46 DDX47 DDX5 DDX50 DDX6 DECR1 DHX15 DHX30 DHX37 DHX9 DICER1 DKC1 DLAT DLD DLG1 DNAJA1 DNAJA2 DNAJA3 DNAJC10 DNAJC13 DNAJC19 DNAJC2 DNM2 DNPEP DOCK7 DPF2 DPM1 DPY30 DPYSL2 DPYSL3 DPYSL5 DRG1 DSG1 DSP DST DSTN DTYMK DUT DYNC1H1 DYNC1I1 DYNC1I2 DYNC1LI1 DYNC1LI2 DYNLL1 DYNLRB1 EBNA1BP2 ECT2 EDC3 EDC4 EEA1 EEF1A1 EEF1A2 EEF1B2 EEF1D EEF1G EEF2 EFTUD2 EGFR EHBP1L1 EHD1 EIF1 EIF1AX EIF2AK2 EIF2B1 EIF2B2 EIF2B3 EIF2B4 EIF2S1 EIF2S2 EIF2S3 EIF3A EIF3B EIF3CL EIF3D EIF3E EIF3F EIF3G EIF3H EIF3I EIF4A1 EIF4A3 EIF4B EIF4E EIF4G1 EIF4G2 EIF5A EIF5B EIF6 ELAVL1 ELOB ELOC EMD EML3 EML4 ENAH ENO1 EPHX1 EPPK1 EPRS1 ERAL1 ERICH1 ERLIN1 ERLIN2 ERP44 ESYT1 ESYT2 ETFB ETV6 EWSR1 EXOSC1 EXOSC10 EXOSC4 EXOSC5 EXOSC6 EXOSC7 EZR FAF2 FAM120A FAM133B FAR1 FARSA FARSB FASN FAU FBL FDPS FEN1 FERMT3 FHOD1 FIP1L1 FKBP11 FKBP15 FKBP5 FKBP8 FLG2 FLII FLNA FLNB FMR1 FN1 FN3KRP FOXK1 FOXP1 FOXP3 FOXP4 FREM2 FRG1 FRYL FSD1L FTSJ1 FUBP1 FUBP3 FUS FXR1 G3BP1 G3BP2 G6PD GADD45GIP1 GALK1 GANAB GAPDH GART GAS7 GATAD2A GATAD2B GCC2 GCN1 GDI2 GEMIN2 GEMIN7 GFER GFM1 GFPT1 GIGYF2 GLDC GLG1 GLO1 GLRX3 GLS GLUD1 GMPPB GMPS GNL3 GOLGA2 GOLIM4 GPAT3 GPATCH4 GPATCH8 GPHN GPKOW GPX7 GRB2 GRHPR GRN GRPEL1 GRSF1 GRWD1 GSE1 GSPT1 GSR GSTP1 GTF2E1 GTF2I GTF3C1 GTF3C2 GTF3C4 GTPBP4 H1-10 H1-3 H1-5 H2AC1 H2AC20 H2AC25 H2AZ2 H2BC18 H3-3A H4C1 HADHA HADHB HAL HAUS6 HAX1 HCFC1 HCLS1 HCN4 HDAC1 HDAC2 HDGF HDLBP HEATR5B HECTD4 HEXIM1 HINT1 HIP1R HLA-A HLA-B HLA-DRA HLA-DRB1 HMCES HMG20A HMG20B HMGA1 HMGB1 HMGB2 HNRNPA0 HNRNPA1 HNRNPA2B1 HNRNPA3 HNRNPAB HNRNPC HNRNPD HNRNPDL HNRNPF HNRNPH1 HNRNPH2 HNRNPH3 HNRNPK HNRNPL HNRNPLL HNRNPM HNRNPR HNRNPU HNRNPUL1 HP1BP3 HPRT1 HPX HRNR HSD17B10 HSD17B12 HSD17B4 HSDL2 HSF2 HSP90AA1 HSP90AB1 HSP90B1 HSPA1B HSPA4 HSPA5 HSPA8 HSPA9 HSPB1 HSPD1 HSPE1 HSPG2 HSPH1 HUWE1 HYOU1 IARS1 ICAM1 IDH1 IDH2 IDH3B IFI16 IFI30 IGF2BP1 IGF2BP2 IGF2BP3 IGF2R IGFBP5 IGFBP7 IGFN1 IGLL1 IGLL5 IKBIP IL6ST ILF2 ILF3 ILKAP IMMT IMPDH1 IMPDH2 INA INF2 INPP5D INTS13 IPO7 IQGAP1 IRF2BP2 IRF2BPL IRF4 ITPR1 ITPR3 JMJD1C JPT2 JUP KARS1 KDM1A KDM6B KGD4 KHDRBS1 KHSRP KIAA1217 KIF11 KIF14 KIF15 KIF21A KIF2A KIF2C KIF4A KIF5B KIF7 KIFBP KIFC1 KLC1 KLHDC10 KMT2B KPLCE KPNA2 KPNB1 KPRP KRT1 KRT10 KRT13 KRT14 KRT16 KRT17 KRT18 KRT19 KRT2 KRT24 KRT25 KRT3 KRT4 KRT5 KRT6A KRT6B KRT7 KRT78 KRT8 KRT80 KRT9 KTN1 L3HYPDH LAMA5 LAMB1 LAMC1 LANCL1 LANCL2 LARP1 LARP4 LARP4B LARP7 LARS1 LBR LDHA LDHB LEMD3 LETM1 LGALS1 LGALS3 LGALS3BP LIMD1 LIME1 LIN28B LMAN1 LMNA LMNB1 LMNB2 LOC102724023 LONP1 LPXN LRCH4 LRPPRC LRRC47 LRRC59 LRRFIP1 LSG1 LTF LUC7L LUC7L2 LUC7L3 LUZP1 LYAR LYZ LZTS2 MACF1 MAGEB2 MAGED4 MAP1A MAP1B MAP3K4 MAP4 MAP4K4 MARCKS MAT2A MAT2B MATR3 MAZ MCCC2 MCM2 MCM3 MCM4 MCM5 MCM6 MCM7 MDFIC MDH1 MDH2 MED1 MED12 MED14 MED15 MED17 MED20 MED6 MED9 MEGF10 MEPCE MIA3 MICOS13 MLF2 MOGS MORC2 MORF4L1 MRE11 MRPL1 MRPL11 MRPL14 MRPL15 MRPL17 MRPL19 MRPL2 MRPL23 MRPL28 MRPL3 MRPL34 MRPL37 MRPL39 MRPL4 MRPL43 MRPL47 MRPL49 MRPL50 MRPL53 MRPL57 MRPS10 MRPS14 MRPS17 MRPS18B MRPS22 MRPS23 MRPS27 MRPS28 MRPS30 MRPS31 MRPS34 MRPS35 MRPS5 MRPS6 MRPS7 MRPS9 MRTO4 MSH2 MSH6 MSN MT-ATP8 MTA1 MTA2 MTCH2 MTDH MTERF4 MTFR1 MTHFD1 MTHFD1L MTHFD2 MTPAP MTPN MTREX MUC16 MUC19 MUC4 MX2 MYBBP1A MYD88 MYG1 MYH10 MYH9 MYL12B MYL6 MYO6 MZB1 MZT2B NACA NAMPT NAP1L1 NAP1L4 NASP NAT10 NBAS NBEA NBN NCAPD3 NCAPH NCBP1 NCBP2AS2 NCOA3 NCOA5 NCOA6 NCOR1 NCOR2 NDC80 NDUFA5 NDUFA8 NDUFA9 NDUFB3 NDUFS1 NDUFS2 NDUFS6 NDUFV1 NDUFV2 NEDD1 NEK9 NEMF NES NFIC NFXL1 NHERF1 NIFK NKAP NMD3 NME1 NOC4L NOL4L NOLC1 NOMO1 NONO NOP16 NOP2 NOP56 NOSIP NPM1 NRAS NSF NSUN2 NSUN5 NTPCR NUCLEOLIN NUDC NUDT21 NUFIP2 NUMA1 NUP107 NUP153 NUP214 NUP50 NUSAP1 NUTM1 OGDH OGDHL OGFR OGT OLA1 OPA1 OSBPL10 OSBPL3 OSBPL8 P4HA1 P4HB PA2G4 PAAF1 PABPC1 PABPC4 PABPN1 PAFAH1B2 PAICS PALM2AKAP2 PAM16 PAPSS1 PARK7 PARP1 PARP14 PAWR PCBP1 PCBP2 PCF11 PCMT1 PCMTD1 PCNA PCYT1A PDAP1 PDCD5 PDHA1 PDHB PDHX PDIA3 PDIA4 PDIA6 PDLIM2 PDLIM5 PEG10 PEX14 PEX5 PFAS PFDN2 PFDN6 PFKM PFKP PFN1 PGAM1 PGAM5 PGK1 PGP PHB1 PHB2 PHF21A PHGDH PIH1D1 PIK3R4 PIMREG PIP5K1A PKHD1L1 PKM PKP1 PKP3 PLEC PLEKHA5 PLK1 PLOD1 PLOD3 PM20D2 PML PMPCA PNPO PNPT1 PODXL POLDIP2 POLR1G POLR2A POLR2B POLR2I POLR2J POLRMT POP1 POTEE PPA1 PPAT PPFIA1 PPFIA3 PPFIBP1 PPIA PPIB PPIF PPIH PPM1G PPP1CA PPP1CB PPP1CC PPP1R10 PPP1R12A PPP2CA PPP2R1A PPP2R2A PPP4C PPP4R1 PRC1 PRDX1 PRDX2 PRDX3 PRDX5 PRDX6 PRKAR2A PRKCSH PRKD2 PRKDC PRKRA PRMT2IP PRMT5 PRPF19 PRPF3 PRPF31 PRPF4 PRPF40A PRPF6 PRPS1L1 PRPSAP1 PRPSAP2 PRRC2A PRRC2B PRRC2C PSAP PSIP1 PSMA8 PSMC1 PSMC2 PSMC3 PSMC4 PSMC5 PSMC6 PSMD1 PSMD11 PSMD13 PSMD14 PSMD2 PSMD3 PSMD4 PSMD6 PSMD7 PSMD9 PSME1 PSME2 PSME3 PSPC1 PTBP1 PTGES3 PTRH2 PUF60 PUM1 PUM2 PURB PYCR1 PYCR2 PYCR3 PYM1 QKI RAB11FIP4 RAB7A RAC1 RAC2 RACK1 RAD50 RAF1 RALA RALY RAMAC RAN RANBP1 RANGAP1 RAP1B RARS1 RAVER1 RBBP4 RBBP7 RBL2 RBM14 RBM15 RBM17 RBM25 RBM27 RBM28 RBM39 RBM4 RBMX RCC2 RCN2 RCOR1 RCOR3 RCSD1 RDX RECQL REL RELA RFC1 RFC2 RFC3 RFC4 RFC5 RIOX2 RNF114 RNF2 RNF214 RNH1 RNMT ROCK1 ROCK2 RP9 RPA2 RPA3 RPGRIP1 RPL10 RPL10A RPL11 RPL12 RPL13 RPL13A RPL14 RPL15 RPL17 RPL18 RPL18A RPL19 RPL21 RPL22 RPL23 RPL23A RPL24 RPL27 RPL27A RPL28 RPL29 RPL3 RPL30 RPL31 RPL32 RPL34 RPL35 RPL35A RPL36 RPL36A RPL38 RPL39 RPL4 RPL5 RPL6 RPL7 RPL7A RPL8 RPL9 RPLP0 RPLP1 RPLP2 RPN1 RPRD1A RPS10 RPS11 RPS12 RPS13 RPS14 RPS15 RPS15A RPS16 RPS17 RPS18 RPS19 RPS2 RPS20 RPS21 RPS23 RPS24 RPS25 RPS26 RPS27 RPS27A RPS27L RPS28 RPS3 RPS3A RPS4X RPS5 RPS6 RPS7 RPS8 RPS9 RPSA RRBP1 RRP1B RSBN1L RSL1D1 RSRC2 RTCA RTCB RTF1 RTRAF RUFY3 RUNX2 RUVBL1 RUVBL2 S100A10 S100A11 S100A9 SAMM50 SAP130 SAP30 SART1 SART3 SBF1 SBNO2 SBSN SCAF4 SCFD1 SDF2 SDF4 SDHA SDHB SEC16A SEC23A SEC23B SEC24A SEC24B SEC24C SEC24D SEC31A SELENBP1 SELENOH SEPTIN11 SEPTIN2 SEPTIN6 SEPTIN7 SEPTIN9 SERBP1 SERPINH1 SET SF1 SF3A1 SF3A2 SF3A3 SF3B1 SF3B2 SF3B3 SFPQ SFSWAP SFXN3 SH2D3C SH3GL1 SHC1 SHF SHKBP1 SHMT1 SHMT2 SHROOM3 SIN3A SIPA1L1 SKIDA1 SKP1 SLC16A1 SLC1A5 SLC25A1 SLC25A12 SLC25A13 SLC25A3 SLC25A4 SLC25A5 SLC25A6 SLC3A2 SLC6A17 SLIRP SMARCA4 SMARCA5 SMARCB1 SMARCC1 SMARCC2 SMARCD1 SMARCD2 SMARCE1 SMC1A SMC2 SMC3 SMC4 SMCHD1 SMN1 SMU1 SNAP29 SND1 SNRNP200 SNRNP70 SNRPA1 SNRPB SNRPD1 SNRPD2 SNRPD3 SNU13 SNW1 SNX27 SOD1 SPAG5 SPATS2 SPATS2L SPC24 SPEN SPG11 SPOUT1 SPRY4 SPTAN1 SPTBN1 SPTBN2 SPTBN4 SQOR SQSTM1 SRC SRCIN1 SREK1IP1 SRM SRP14 SRP68 SRP72 SRP9 SRPK1 SRPK2 SRPRA SRPRB SRRM1 SRRM2 SRRT SRSF1 SRSF11 SRSF2 SRSF3 SRSF4 SRSF5 SRSF6 SRSF7 SRSF9 SS18 SSB SSBP1 SSRP1 STAG2 STAM2 STAU1 STAU2 STEAP3 STIM1 STIP1 STK4 STOML2 STRAP STRBP SUB1 SUDS3 SULT1A4 SUPT16H SYNCRIP SYNE1 SYT15 TACC1 TAF15 TAGLN2 TALDO1 TANC1 TANK TARDBP TBC1D10B TBL1X TBL1XR1 TBL2 TCEA1 TCEAL1 TCOF1 TCP1 TECR TET3 TEX15 TF TFAM TFB1M TFG TFRC TGFBI THRAP3 THYN1 TIMM13 TIMM29 TIMM50 TIMM8A TIPRL TJP1 TJP2 TKT TLN1 TLN2 TMF1 TMOD3 TMPO TNRC6A TNRC6B TOE1 TOP1 TOP1MT TP53BP1 TPD52L2 TPI1 TPM2 TPM3 TPM4 TPP2 TPR TPX2 TRAF6 TRAP1 TRIM21 TRIM25 TRIM27 TRIM28 TRIM56 TRIP13 TRIP6 TRIR TRMT112 TRPV2 TSLIG3A TSLIG3B TSR1 TTN TUBA1A TUBA4A TUBAL3 TUBB TUBB2B TUBB3 TUBB4B TUBG1 TUBGCP2 TUBGCP3 TUBGCP4 TUFM TUT1 TXN TXNDC5 TXNRD1 U2AF1 U2AF2 U2SURP UBA1 UBAP2 UBAP2L UBL4A UBR4 UBR5 UBTF UBXN1 UBXN4 UBXN7 UCK2 UGDH UNC13B UNC13C UNK UPF1 UQCRC1 UQCRC2 UQCRH USO1 USP10 USP15 USP16 USP7 UTP18 UTP3 UTS2 VAPA VAPB VARS1 VASP VBP1 VCP VDAC1 VDAC2 VEZT VGF VIM VPS13B VPS13C VPS35 VPS4B VTA1 VWA8 WAC WARS1 WDCP WDR18 WDR33 WDR5 WDR62 WFS1 WNK1 XIRP2 XPO1 XRCC1 XRCC5 XRCC6 XRN2 YARS1 YARS2 YBX1 YBX3 YEATS2 YLPM1 YWHAB YWHAE YWHAG YWHAQ YWHAZ ZBTB38 ZBTB43 ZC2HC1A ZC3H15 ZC3H4 ZC3HAV1 ZCCHC8 ZFTA ZGPAT ZNF207 ZNF217 ZNF407 ZNF423 ZNF598 ZNF609 ZNF629 ZNF638 ZNF787 ZNRD2 ZW10
Column: NIHMS1684820-supplement-EXT_FIG_7__Source_Data_-_Statistics.xlsx-Extended_Source_Data_Fig_7a-Unnamed_12; NIHMS1684820-supplement-FIG_7__Source_Data_-_Statistics.xlsx-Source_Data_Fig_7b-Unnamed_12

Genes (20): AURKB C2 C3 C4A C5 C6 C7 C9 CCNA2 CD80 CDC45 E2F1 NDUFA2 PCNA PLEKHM1 PLK1 RAD51 RRM2 SEMA4D TWF1
Column: NIHMS1684820-supplement-FIG_5__Source_Data_-_Statistics.xlsx-Source_Data_Fig_5n_tumor-Source_Data_Fig_5n_JeKo-1_tumor_Source_Data

Genes (7): AURKB CDC45 E2F1 GAPDH PCNA PLK1 RAD51
Column: NIHMS1684820-supplement-FIG_5__Source_Data_-_Statistics.xlsx-Source_Data_Fig_5n_tumor-Unnamed_14

Genes (41): ACKR2 ARHGEF15 ATP5PF AURKB C12orf57 C2 C3 C4A C5 C6 C7 C9 CCNA2 CD80 CDC45 CENPX DIO2 DIO3 E2F1 ELSPBP1 ENPP3 F10 F11 F12 F2 F3 F5 F7 F8 F9 MAB21L3 NDUFA2 PCNA PLEKHM1 PLK1 RAD51 RRM2 SEMA4D TWF1 UBA7 USE1
Column: NIHMS1684820-supplement-FIG_5__Source_Data_-_Statistics.xlsx-Source_Data_Fig_5n_kidney-Source_Data_Fig_5n_Kidney_Source_Data; NIHMS1684820-supplement-FIG_5__Source_Data_-_Statistics.xlsx-Source_Data_Fig_5n_liver-Source_Data_Fig_5n_Liver_Source_Data

Paper: PMC8462800
